Paper: PMC11004354
Source: Rummagene, which extracts columns of genes from supplementary tables. Genes are given as human symbols even where the study used another organism, and not in the table's order.

Column: v1.xml-Table_1-Gene_name
Genes (14): CD207, CDH1, IDO1, TLR1, TLR10, TLR2, TLR3, TLR4, TLR5, TLR6, TLR7, TLR8, TLR9, TSLP
